Gene lists read by software from the paper's tables and supplementary files (Rummagene). Names were converted to human gene symbols, whatever the organism studied; row order is not kept.

Genes (8): ZNF711, MAGEA1, MAGEA3, TKTL1, MAGEA4, SBSN, MAGEA12, G6PD
Column: pone.0008189.s005.xls-Sheet1-QUMSP
Caption: Primer sequences were designed to not contain CG dinucleotides. Primer sequences are available in **Table S1**  Primer Sequences(0.02 MB XLS)  Click here for additional data file

Paper: PMC2781168
